Paper: PMC5610356
Source: Rummagene, which extracts columns of genes from supplementary tables. Genes are given as human symbols even where the study used another organism, and not in the table's order.

Column: v1.xml-Table_2-Proposed_receptor
Genes (8): CD209 HCAR2 NOD2 SUCNR1 TLR2 TLR4 TLR5 TLR9
